Gene lists read by software from the paper's tables and supplementary files (Rummagene). Names were converted to human gene symbols, whatever the organism studied; row order is not kept.

Genes (10): GATA6 FOXA1 SPI1 NFE2L2 TCF7 TCF4 KDM2B STAG1 HNF4A CDX2
Column: ijp-19-31.nxml-Table_3-TF

Paper: PMC11164315
